Gene lists read by software from the paper's tables and supplementary files (Rummagene). Names were converted to human gene symbols, whatever the organism studied; row order is not kept.

Genes (10): TLR3 TLR5 TLR1 TLR2 TLR6 TLR8 TLR10 TLR9 TLR7 TLR4
Column: mv-v19-1826.nxml--Gene
Caption: International, Palo Alto, CA. The sequences of the PCR primer pairs are shown in **Table 1**  List of all primer sequencesβ-actin:TLR1TLR2TLR3TLR4TLR5TLR6TLR7TLR8TLR9TLR10

Paper: PMC3742118
